Paper: PMC12354958
Gene lists read by software from the paper's tables and supplementary files (Rummagene). Names were converted to human gene symbols, whatever the organism studied; row order is not kept.

Column: supplementary_material_bbaf412.pdf-0-Pearson-based_WGCNA
Genes (13): MRPS28, HERC1, TRAK1, BCL2, TP63, DRC11, VPS28, DSCC1, MOCS3, FBN3, ZNF639, STAG2, CFAP69

Column: supplementary_material_bbaf412.pdf-0-Distance_correlation-based_WGCNA
Genes (12): DSCC1, MOCS3, STAG2, ZNF639, MRPS28, TRAK1, DRC11, HNF4A, SYNE1, BCL2, HERC1, CFAP69
